Paper: PMC7734901
Source: Rummagene, which extracts columns of genes from supplementary tables. Genes are given as human symbols even where the study used another organism, and not in the table's order.

Column: 12864_2020_7306_MOESM5_ESM.xlsx-Sheet1-qRT-PCR_primers
Caption: water. The qRT-PCR program was as follows: 95 °C for 5 min; followed by **4**  Additional file 5: Supplementary Table 4. List of qRT-PCR primers
Genes (18): GBP1, PEAK3, STAT1, WNT7A, STAT5B, RND1, STAT5A, ACTB, STAT6, IFIT1, MX1, ATOH1, STAT3, STAT2, PKP1, IL6, STAT4, EAF2

Column: 12864_2020_7306_MOESM2_ESM.xlsx-Sheet1-Unnamed_1
Caption: A total of **1**  Additional file 2: Supplementary Table 1. Information on each significantly differentially expressed gene (p < 0.05) identified in PEDV-infected cells
Genes (647): IGSF3, SULF1, GSAP, ZC3H12A, CATSPERE, CEACAM19, LRRC4C, MX2, STMN4, BNIP5, BIRC3, FANK1, PPP1R1A, ADAMTS17, SLC2A6, MYBPC3, ZBP1, SLC39A8, YPEL2, ADCY4, TMEM140, FCRLB, ASB9, ACBD4, PTGS1, CHI3L1, IL1RAP, TMEM106A, IL34, DLX5, AMZ1, NEB, CLXN, IFITM3, EIF2AK2, PNLIPRP3, DAPK3, MOV10, CD274, PARP12, FOXS1, C1QTNF1, ANKRD37, ESM1, TNF, CHRDL1, SERPING1, SNED1, SLC15A3, IFNB1, CASP1, HLA-DRA, SLC9A2, IDO1, GDAP1, AXIN2, MATN4, EHD4, IBSP, CYP26A1, PARP9, FAP, ART3, SKOR1, TEKT1, HIVEP2, TMEM61, ENTPD7, KCNC3, SLC8A1, ZC3HAV1, SNAI1, EEPD1, DRD1, PRSS35, MBNL1, DNAJA4, BHLHE41, LRRC31, RNF114, BACH2, PLTP, IFNAR1, FBXO39, RICTOR, HES7, HOXD13, TIGIT, HDAC1, FRMD6, KLHL40, C5, TENT5A, SMAD1, ADA2, PLXND1, TLDC2, NCCRP1, DRC9, ZC2HC1C, SLC51B, SOX5, TLR2, PIMREG, PLAT, PLSCR1, TRIM21, ETV6, ISYNA1, CYP2F1, GBP7, TRIM22, TFEC, RGL1, AGRN, NUGGC, PRRX2, PLXNC1, LRFN1, PSMB10, PRDM8, CHST3, PLEKHN1, CFAP210, DUOX2, ERAP2, MGAM2, SETX, UBE2QL1, PLXDC1, FYN, DSCAM, SH2B2, ACSL5, TCIM, HCAR1, CDHR4, LY75, FIBIN, CSDC2, UBE2U, STEAP1, RSPO2, AKAP7, RELB, CORIN, CCN4, RASGEF1C, DDO, EPSTI1, CXCL9, CEBPD, PDE4B, STEAP4, PI4K2B, ITGB8, NMRK2, RASAL1, TNIP3, MNDA, USP18, ANGPTL4, SFTPA1, NLRP3, SCNN1G, PDGFB, IL20, NHLH1, C1RL, ISM1, MXD1, TMEM255A, LPP, NFKBIZ, TTLL10, PALM2AKAP2, SGMS2, HIVEP1, HOXA13, ZNF660, GBP2, PPP1R16B, SLC27A2, ZNFX1, SLC28A1, CDH16, TIMP3, PRLR, PRRG4, MAMDC2, HAL, MMP13, FGB, CRABP2, TAP1, ABCA1, LSP1, PIK3AP1, FBXO32, EFCAB12, RBFOX3, THSD7A, ESRP2, P2RX2, ACOD1, KCNIP1, TRIM26, CCBE1, PDK4, IL4R, DNAAF6, RFX8, MGAM, FRK, TCIRG1, ARHGAP10, CLVS1, NFIX, ARNT2, PIGR, DPPA2, ADAM28, CFAP58, LCP2, FILIP1L, APOA4, TRIM34, MYO7A, SHFL, FAM171B, RSAD2, UBA7, PROC, FGD2, RAB35, SEMA7A, ATP10B, C2, CROCC2, IL1A, PHF11, TP63, LMNTD1, ERICH6, UPK1A, STK33, ARHGAP24, C20orf96, TNFSF18, LY6G6C, SYT7, JCAD, STEAP3, TMEM26, IFI44L, CYP24A1, PLEKHA4, NMI, COL16A1, HSPB1, PIK3R6, WFDC5, NEURL1B, ASTN2, BTN2A2, DLL4, IZUMO1R, GABRP, KCNN3, AMDHD1, IL6, NKX3-1, CHRNB2, KPNA7, P2RX3, IQANK1, VCAM1, NEMP2, N4BP1, HERC5, PCP4L1, ANKH, TBX1, PRR15, EGLN3, MMP12, TNFAIP6, VWA5A, ADGRG5, GDPD2, NRAP, TRIM38, ZCCHC2, ST6GALNAC1, RAPGEFL1, OASL, RTL9, PMAIP1, CXCL12, ICAM1, RBMS2, SLC2A12, CCR7, ZMYND15, PREX1, SAMD9, DTX3L, SMAD7, PPP4R4, CIITA, MYO1G, TCHHL1, PIK3R5, IFIT2, ZBTB22, GM2A, NLRC5, PTGDR2, SCEL, SBNO2, IFI6, TMEM47, LGALS3BP, TRIM25, PDCD1LG2, MX1, DLX2, PAPPA, FBN1, RNF19B, FRMD5, IL27, SP110, KLF4, ATF3, SEMA5A, ADAM8, SPSB1, ST3GAL1, NOS2, ARID5A, FGR, GATA3, PLEKHG2, CD79A, NMU, CASP3, TRANK1, HERC6, PPP1R1B, LRP2, CXCL2, TFPI2, PDGFRB, HLA-DOB, NR4A3, ERAP1, SEMA3A, TNFAIP3, PTGS2, CGNL1, PGCKA1, DRC11, RIPK3, DUSP15, IFNL3, SH3PXD2A, IL23A, KIAA1549L, FOXF1, IL18R1, DRAM1, MED13L, HOXD11, CD44, C3, F3, SLC6A7, RHOV, TAGLN, IRAK2, PRRX1, SLC47A2, HHATL, LTBP1, GPR153, IFIH1, ZFP36, TIAM2, MMP20, SOCS1, NDST3, C1orf115, SLC14A1, HOXC8, ZEB2, CPED1, H2AC20, ITGB6, DDIT4, MARCKSL1, CHRNA3, COL27A1, SHISAL1, ACKR5, EDN1, SUSD6, MUC13, SPON1, STAT4, CCL2, MFSD12, GOLGA7B, TAGAP, SACK1B, SLFN11, PEAK3, IGSF9B, NEUROG2, LAMC2, SOD2, SPTB, ARRDC3, B3GNT7, PTGIR, EAF2, ZCWPW1, ALOX5, TAL1, DDX60, PEAR1, NYAP2, MERTK, PHEX, DACT1, OLFML2B, ZAR1L, FOXN1, PSMB9, DND1, ACTG2, TXNIP, PRRG1, CNP, ISG20, NFKBIE, CRYBG3, GNB4, RNF152, GFPT2, STPG1, MAF, VASH2, STAT1, FRZB, ISG15, PLAU, IRF7, FUNDC1, IFIT1, NGFR, NUAK2, SYPL2, KHNYN, SERPINE2, CYP1B1, SLC25A47, CXCL11, ZFP36L1, ADAR, OLR1, SLC25A28, C3orf70, LMO2, SLC30A8, DLX6, ECE1, EMCN, DUSP10, KCNK5, MYCL, KCNJ1, COXFA4L3, ETNK2, ERC2, NME5, RND1, GRIP2, IL19, STX11, EDNRB, CYP8B1, IL7R, RIGI, EPHA1, ID2, ATP6V1B1, ASPN, CLMP, MEP1B, DOCK10, MORC3, SOCS3, PKP1, TRIB1, SAT1, IKBKE, FGD6, MEI1, APOBEC3B, CFAP69, KDR, BST2, RNF144A, HCN1, FBXO41, DDC, UBD, CD101, CCR9, IDO2, DPEP1, CXCL10, FAM111A, IER3, PRRT4, SAMHD1, CDK17, CASP7, DIAPH2, PRR33, NUB1, CSF1, DNAI2, HELZ2, ACHE, WNT7A, ZBTB5, HCLS1, HVCN1, REC8, DLGAP3, HDC, ADAMTS4, HABP2, TRIM56, IFI44, SLC1A2, SGCA, LYPD3, VTCN1, RELN, TMPRSS11B, CEP57L1, MYBPH, CCL5, BCL2L14, RPH3A, IL2RA, S100A8, CCL22, GBP1, TRIM14, STX1B, NEDD9, SCARB2, KREMEN2, PRDM1, BDKRB2, ARG1, SAMD14, KIAA0040, CXCL8, ATOH1, CD300LB, CACNA1G, IFIT5, CBLN3, RASSF2, DUSP1, ETV7, CD86, HS3ST1, FAM167B, HES4, MMP7, TNFSF14, SERPINE1, UBE2L6, ANKRD1, ST8SIA2, CYP4F22, SORBS1, ZNF804A, TNFSF13B, HSH2D, FITM1, IRF9, NFKBIA, PGLYRP2, NEURL2, HPS5, TNFRSF4, CLEC3B, EHF, APOH, PML, OAS2, BCAS1, PLA2G3, STAT5A, C1QTNF2, HHAT, CHRNA5, GHSR, DNAH9, CD47, FABP3, TNIP1, DHX58, GAS2L2, GGT5, RUNX3, CD48, PARP14, IRF1, CD40, SLCO5A1, PROKR2, FGF21, STAT2, CMPK2, LRP1B, ASB11, C2CD3, KISS1, BATF2, WNT10A, PLEK, NEURL3, IGFALS, RNASEL, PDE12, SOWAHB, PRICKLE2, SCP2D1, CCRL2
